Source: Rummagene, which extracts columns of genes from supplementary tables. Genes are given as human symbols even where the study used another organism, and not in the table's order.

Genes (5): C12orf57, C2, C4A, C5, C7
Column: Table5.XLSX-Dadj-Unnamed_6; Table5.XLSX-Darm-Unnamed_6; Table5.XLSX-Dmex-Unnamed_6
Caption: Click here for additional data file

Genes (6): C12orf57, C2, C3, C4A, C5, C7
Column: Table5.XLSX-Dfro-Unnamed_6
Caption: Click here for additional data file

Genes (6): C12orf57, C2, C4A, C5, C6, C7
Column: Table5.XLSX-Dpon-Unnamed_6; Table5.XLSX-Drhi-Unnamed_6; Table5.XLSX-Dval-Unnamed_6
Caption: Click here for additional data file

Paper: PMC10593416
